Paper: PMC9062735
Source: Rummagene, which extracts columns of genes from supplementary tables. Genes are given as human symbols even where the study used another organism, and not in the table's order.

Column: fpsyg-13-886390.nxml--Unnamed_0
Caption: point to the center analysis of the influencing factors of construction workers’ unsafe behavior. **Table 5**  Point centrality score of influencing factors of construction workers’ unsafe behaviorHF1SF2SF3MF1SF1HF2SF5SF4EF1
Genes (6): CFH, FEN1, PLEKHM1, SF1, SRSF1, SUGP1

Column: fpsyg-13-886390.nxml--Factor
Genes (5): CFH, FEN1, SF1, SRSF1, SUGP1
